Paper: PMC7477957
Gene lists read by software from the paper's tables and supplementary files (Rummagene). Names were converted to human gene symbols, whatever the organism studied; row order is not kept.

Column: fonc-10-01601.nxml--Gene_name
Caption: they were known to be involved in tumor progression. These proteins are reported in **Table 2**  SCs secreted proteins whose targeting with antibodies resulted in a decreased PC cell proliferation and invasionLGALS3BPMMP2CTSDSERPINE1BGNTIMP2LGALS1
Genes (7): BGN, CTSD, LGALS1, LGALS3BP, MMP2, SERPINE1, TIMP2
